Paper: PMC9944931
Gene lists read by software from the paper's tables and supplementary files (Rummagene). Names were converted to human gene symbols, whatever the organism studied; row order is not kept.

Column: 41598_2023_30004_MOESM3_ESM.csv--Unnamed_0
Caption: but are not DE (although detected) in HCT116 PDKO cells (1310 genes, Supplementary Data **S3**)  Supplementary Information 4
Genes (986): IGDCC3, ALS2CL, DDX46, SLC25A42, PLCD4, SLC27A6, MGST1, SYT12, ZNF577, TRIM7, ARC, TNC, FTSJ3, CCDC121, CARMIL3, GDAP1L1, SCLY, MZF1, FOXN2, EFNB3, HCN4, LMO2, PADI2, NPW, MX1, KCTD11, SLCO2A1, ACP5, CYP3A5, MST1, ANKRD63, HMGCL, RTKN, FOSB, HSPH1, ANXA1, SGCA, PER3, UNC13A, ASTN1, JAM2, VIL1, ARRDC4, DMPK, SAXO5, RANBP2, SLC9A2, SERPINE1, ATP6V1G2, HMGCS1, CHRNA9, SUSD4, SH2D3C, WDR86, RILPL1, TRIB3, KLK4, HRK, ITGA9, CEBPB, TPPP3, CARS1, TTLL6, ALMS1, CDKN1C, GAS6, SEMA3F, CCR10, ZNF717, KLC3, PPM1M, STEAP1, PRDM12, SDF2L1, TSC22D3, ECD, HOXD10, PDIA6, FAM86B1, MAP2, CLTC, GLA, NOS2, CHSY3, METTL25B, ANKRD24, KCNH3, IFT140, ELFN1, TGFB1I1, GLIS1, BCL3, SEMA5B, MMP2, ARTN, PECR, SPRY4, JAG2, SLC44A2, HDAC4, MGLL, HBA2, CDCP1, SERPINI1, MACROD2, SLC35F3, NUPR1, RGPD8, LOXL1, DOCK3, CAPG, ADGRB1, SNCG, VGF, TMEM143, CILP2, ZNF532, TAF7L, HEMK1, LIN28B, MAOA, ADAMTS4, SYT11, DUSP26, CYS1, TMEM220, PPP1R14D, ZNF365, CENPX, ZNF862, LHX6, LRRN2, CORO2B, FRMPD3, C19orf38, ARHGAP33, AZGP1, ALPP, ALDH3B1, TLCD3B, CTSS, GSTP1, TNNI3, IGFBP7, HSD11B2, ST8SIA5, KCNH2, LRRIQ3, IGDCC4, SEMA3B, SMPDL3A, PLXNA3, VWA5A, FSTL4, NTNG2, NEURL1, SCNN1A, ZKSCAN7, STEAP3, GFY, SCARA5, SOX18, ARHGAP9, PTH1R, IDUA, IL17RE, BATF2, MAP3K2, INSIG1, PUDP, ACSL6, CTH, CAVIN4, TRIM15, SOWAHC, CFAP221, TNXB, NOS3, PRAME, HBA1, PLSCR4, GRIN2D, CD24, HES7, DNAH3, NSDHL, MMP9, RGPD2, AKAP5, GNB1L, TCIRG1, BEGAIN, LRRC75A, LTBP4, APOC1, LAMB2, MICALL2, UNC5B, LIN7A, CEBPD, GABRQ, SDCBP2, SYT17, NOTCH4, LIPE, TMEM145, PROCA1, RTN4RL1, RAP1GAP2, ADAMTS10, CYP1A1, DNM3, DNAH2, C1GALT1C1L, CACNA1B, SEPHS2, FOLR1, ZNF497, HR, EMID1, CCDC191, PCBP1, NOTCH3, CLCN2, IZUMO4, BTBD19, LDB3, EIF5A2, TPRG1, PTPRH, LDLR, PRSS27, CRISPLD2, RGPD3, LRAT, VIPR1, TRIM10, PLA2G4F, ZDHHC11, LOC112694756, PTPRZ1, BRME1, HSH2D, S100A16, DNALI1, SCO2, RASIP1, ZNF34, SLC6A9, RHBDF1, ZC3H6, EIF4G1, VAMP2, GOLGA6A, DNAH1, SLIT1, ELMO3, HSPB8, SGO2, HSPA4, RAB17, BZW1, ITGAX, ZNF575, CA11, SLC40A1, NRXN2, ARRDC3, SCN4B, ATG9B, IZUMO1, RTN4RL2, FAXDC2, KRT17, RGPD6, SKOR1, GTPBP2, DDIT4, PCBP4, MR1, THSD4, PDZD7, MORN4, SULT2B1, HIC1, IL17RC, TDRD12, KCNK3, CLPSL2, HSPA2, ZNF22, AIP, MAFA, ONECUT3, CMTM8, P2RY1, ZNF524, PRPS2, ELF3, FHIT, NEIL1, RAC2, USH1G, SELL, FCGRT, IDI1, GPNMB, SDHAF4, CILP, RAB27B, PCBP3, SARM1, NOD1, IRS1, CLYBL, ADAMTS1, NFKB2, EGR3, BCAN, EMP3, DHDH, IL12RB2, PIWIL2, GPR173, PCDH19, LAMC2, RNF183, IER5L, NAGA, ISL1, KHDRBS3, RRM2, ATP1A3, AZU1, MEGF6, STAB1, EIF4EBP1, CHGB, HMSD, DNAJC27, CCDC61, NPC1L1, CABP1, DAB2, PLXDC1, TIMM21, MAP4K4, PLEKHG5, ZNF446, GARIN5A, HSPA8, COLEC11, NOP58, KMO, TNFSF12, TMEM45A, CDKN2D, TMEM229B, EIF5B, BCR, NRBP2, C20orf202, ESRRB, SORCS2, SYCE2, CXXC4, ATG9A, LENG8, ABCA7, NLRP11, SAMD9, RPP25, LDHD, MYLK4, CCT7, LRRC59, CHRM4, FAM209B, GRID1, AP1S3, ODAD1, BSN, CLDN7, NOXA1, COL16A1, FRG2B, TMEM214, KCNK9, CNTFR, SPSB3, SRBD1, NHERF1, AOC3, SHH, RYR2, BIRC6, C5AR1, OSBPL7, PCK2, FMN1, VEPH1, CBX6, B3GNT9, ETV4, RAPGEF3, NDRG4, STAM2, SHC2, H3C10, CSDC2, NOSTRIN, TMEM42, HES4, GNGT1, GADD45G, ABCG1, RASGRP3, ARHGAP24, TRPV3, RUNDC3A, KIF21B, CTHRC1, CAMKK1, RGS20, TJP3, ZNF600, LGI4, SYP, ETV5, CLCF1, LTBR, DES, PCDHB14, SERPINB8, ZNF581, BST2, EPAS1, PDE3B, PLEKHA4, NAT16, CHD5, NECTIN3, CCN3, HTR7, CA14, SHFL, ADGRA2, RFXANK, INCA1, PLPP7, PPP1R15A, DDX1, KISS1R, ANO7, UFD1, FLRT1, ST6GALNAC2, LOC728392, AMMECR1, DDIT3, CAMK1G, PRKN, SSB, CASS4, PIM1, BTC, PIP5KL1, SP6, RASSF1, TRIM46, ARHGAP23, OVGP1, FAM167A, BRSK1, VWA7, BLNK, NPRL2, SLC1A2, NEK10, SLC16A7, PRRT4, MMP17, SLC38A3, HOXD4, LGALS8, EPHX2, LAT2, CLTRN, CGREF1, FOXL1, PLIN4, SLC7A7, ATP2A3, IRS2, EPHB6, ELAPOR1, PRSS56, RGPD5, MEIS3, PARVB, ARHGAP40, ITGB4, CCDC68, KIAA1143, GPR156, EFNA1, RHPN1, GRM8, EGF, AP3B2, ZNF580, ARHGAP4, CDH23, CCDC7, ZNF467, AJM1, TSTD1, NLRP1, HSPB6, IL4I1, PLXNB1, TMEM40, TMEM221, DNAJA1, SAXO2, TACC2, PGAM1, CKM, ROCK1, RAMP1, IGFBP5, VAV1, KLHL30, VASN, IL18, EHD2, COL17A1, CACNA2D2, BCAM, ADGRG1, DISP3, IL32, SRCIN1, RASAL1, TMEM278, MAST1, SLC2A3, TSPAN11, VSTM2B, CEBPG, AMY2B, GPSM3, N4BP3, TNRC6B, ADAMTS7, STARD4, IKZF2, IGF2, ABCA2, SHD, TXNIP, RGPD4, UNC5A, ACVR1C, HMCN2, GRAMD2A, ECHDC3, NUCLEOLIN, LAMC3, MAGED2, GPR3, PTX3, TMEM107, CSPG4, TEX261, LMTK1, FNDC8, COXFA4L2, CHST6, PCDH7, GTF2IRD2B, USP14, ETHE1, GCAT, SYNGR4, FOSL1, PBX4, PLA2G4C, ANKRD39, GRM2, PRKCD, OPN3, PARP10, ORAI2, CKS2, IL18R1, DHCR24, PTK2B, PRR14L, IDNK, CBX5, SKIDA1, ACAT2, PLA2G4D, CCNB1IP1, LPAR5, SCN11A, ZFP36, CPT1C, CPNE7, NPM2, WDR81, SERPINF1, NOP53, PSMB9, CCDC138, RBM19, KCNN1, PLIN5, ASTN2, HSPA1L, ENTPD7, CRYL1, CCND1, ITGAD, SIGLEC1, RRAD, RAB26, ABCA5, PLXNC1, SHISA4, THBS3, TLR6, SECTM1, DUSP18, PRKCG, ARL10, NECTIN4, RNF43, PPP1R13L, CARMIL2, LOXL4, IL1R1, SLC8A2, GEN1, CPNE9, VPS37D, P2RX7, GUCY2D, PHEX, FAM216A, P2RX5, STX1B, TREX2, PCDHGC3, XRCC6, NCEH1, PDZD4, ASS1, SMPD3, C2orf78, SLC43A1, WNK4, FRK, MSMO1, DOK3, SYNPO, ANKRD20A1, PRTN3, OASL, TSPAN2, MYO15A, ADSS1, GADD45B, KCTD19, LGR6, DRAXIN, GABRD, DLG4, SARS1, ESPN, CACNA1D, LIMS3, FMNL1, CNN1, SLC71A1, FUT1, WNT4, KREMEN2, APOE, INAFM1, CCDC149, FOXA3, LYPD5, FAM111A, IDI2, USB1, CHAC2, GCA, TEKT2, MYPN, ZMYND15, LOC122539214, ACSM3, MAP2K6, PKP3, CPXM1, SLC25A34, GPT2, CRYAB, TMEM184A, SLC16A4, PRSS8, SCAPER, PLAU, PCED1A, DUSP19, XYLT1, CYP2J2, SYTL5, ICAM1, LAMB3, CACNG8, RGS16, STRA6, IRF6, CD44, BRIP1, TMCO4, SHANK1, DAPK2, KLRG2, PGCKA1, SLC44A4, ANPEP, PNPLA4, TFR2, CCDC92B, DAGLA, DUSP15, AKAP3, PSMD1, C2CD4C, STXBP4, MARK4, FCGBP, LRRC32, FADS3, TMEM130, PLEKHG4, MYRIP, SCIMP, PTPRN2, NLRC5, ATP6V0D2, FIBCD1, NCKAP1L, THBS4, KLHDC7B, ZNF473, TFRC, ZNF706, GRIN2B, GRIK5, SPTBN4, CDK6, FBXO2, EML2, JDP2, N4BP2L1, CACNG7, APOBEC3C, DTX4, PIPOX, WDR19, SYTL1, TMC4, ZNF274, HSP90AA1, KIF17, BTG1, MID1IP1, PFKFB4, PSMD12, NME5, RINL, PLEKHN1, MASP1, TRAPPC6A, CFAP43, DENND6B, PTCHD4, NCAN, C20orf204, SPRED2, SYNGAP1, HES2, SAXO4, XRCC5, CYP1B1, KAT8, MST1R, NECAB2, MAPK15, MDK, PWWP3B, P4HTM, KANK3, PTPRA, MYOM3, IDH1, ZNF423, WNT2B, CTSO, SYNE4, TNNC1, B3GALT5, PANX2, DOLK, RASGEF1A, SMKR1, CHORDC1, RASA4B, KEL, SMAD6, REC8, ALDH1L2, DDIT4L, WFDC2, MINDY4, CRACR2B, ZNF385C, KLHDC8A, HCN3, TRIM67, CYB5A, TLE1, NR4A2, AKNA, GRB7, GDF15, DUSP5, PGAM4, CIMIP5, CELSR3, TSEN2, CCDC117, LRP5, TGFBR3L, DUOX2, LRRC73, IFI27L1, DOC2B, CRACR2A, WDR27, CHODL, PREB, GLIS2, DDX60L, MACROD1, C1QTNF1, ST3GAL5, FHAD1, DMGDH, C17orf113, CREB3L1, OSMR, FGFBP3, VEGFA, C2orf69, SYDE1, UPP1, SMTNL2, PDE8B, TERT, GPRIN2, GATM, ABTB1, TMEM38A, BAHCC1, LASP1NB, LRG1, IFRD1, SNAI1, PSME4, SYNGR3, GALNT3, NMNAT3, PLCXD1, DNAAF10, PTP4A3, RAB33A, EGFL7, DUSP6, SEC31B, TSSK6, UBA7, SHBG, DCHS1, FERMT3, SLC16A3, SLC38A12, SP140L, TOMM22, PLPP2, VGLL3, TIMCC, SOX30, SLPI, RAB31, DMRT1, HSPD1, CYTH2, THBS2, USP34, SLC5A6, SLC35B1, DMRTA1, ARHGDIA, POU5F1, SLC6A12, ANXA9, TNNT1, EPS8L2, MSX2, H2AC18, SPDYC, SPATC1L, FASN, CRABP2, HNRNPA3, SPOPL, MITF, TGFA, DCST2, RELB, PPIG, SSBP2, LYRM9, MRPL19, YPEL3, ANO9, SIX3, FGF21, NUP210, SYT1, GAB2, FAM86B2, GJB3, RBP1, DEPP1, WDR31, RAB25, FSCN1, FCGR2A, SRD5A3, AMPD3, ST14, ABCA4, SHC3, FADS2, CACNA1H, MMP28, CNTN1, PDGFB, DACT3, UBE2L6, TSLIG3A, ZNF738, CELF5, COL5A2, BBC3, LHFPL4, CDK20, ADAP1, CCT4, MMD, LETM2, GNL3, ZNF469, ID4, HSF2BP, ETV1, DNAAF3, SCN3B, TF
